Paper: PMC8358056
Gene lists read by software from the paper's tables and supplementary files (Rummagene). Names were converted to human gene symbols, whatever the organism studied; row order is not kept.

Column: 41598_2021_95633_MOESM7_ESM.xlsx-Sheet1-Supplementary_Table_S3_GO_function_annotation_of_nine_cluster
Caption: patterns (Fig. 5a,b). We also conducted biological function analyses of each cluster (Supplementary Table **S3**)  Supplementary Table S3
Genes (7): C2, C3, C4A, C5, C6, C7, C9
